Paper: PMC10329048
Source: Rummagene, which extracts columns of genes from supplementary tables. Genes are given as human symbols even where the study used another organism, and not in the table's order.

Column: 41467_2023_39515_MOESM1_ESM.pdf-0-Target
Caption: the effects of 3D-culture on pluripotency we encapsulated mouse ESCs into agarose microgels (Fig. **1a, b**)  Supplementary Information
Genes (9): KLF4, OTX2, KLF17, SOX2, TFCP2L1, SOX17, NANOG, ESRRB, POU5F1
